Paper: PMC4170606
Gene lists read by software from the paper's tables and supplementary files (Rummagene). Names were converted to human gene symbols, whatever the organism studied; row order is not kept.

Column: oncotarget-05-5510.nxml--Functional_classes
Caption: BSP knockdown in the B3 cell clone led to a change in expression of 4**1**  Functional classification of genes with more than 3fold modilation in response to miRNA- mediated BSP knockdown; comparison of the B3 and B7 cell clonesTranscriptional regulatorsDDIT3ATF3EGR1CREBRFID2CytokinesSCG2IL11Immune responseKLRC2Signal transductionDDIT4Calcium ion bindingMEGF6AngiogenesisECM proteaseHistonesHIST1H2BDHIST1H4AHIST1H1CHIST2H2ACHIST1H2ACH2AFJHIST1H2BKMetabolismCTHRNARNA28S5SNORD3A
Genes (18): DDIT4 CREBRF IL11 H2AC20 H2BC12 EGR1 DDIT3 H2AC6 ID2 H2BC5 SCG2 ATF3 CTH MEGF6 H1-2 H4C1 KLRC2 H2AJ
